Paper: PMC11604221
Source: Rummagene, which extracts columns of genes from supplementary tables. Genes are given as human symbols even where the study used another organism, and not in the table's order.

Column: elife-97827-supp2.docx-0-Gene_symbol
Genes (9): CAT CPT1A FOXM1 PPARA PPARG PPARGC1A SOD1 SOD2 SOD3
